Gene lists read by software from the paper's tables and supplementary files (Rummagene). Names were converted to human gene symbols, whatever the organism studied; row order is not kept.

Genes (6): CCNI2 DLEC1 DLGAP4 NEK5 NPC2 RTL10
Column: 13073_2023_Article_1173.nxml--Gene
Caption: We first performed a GW rare variant burden analysis on the 3**2**  Top results of the genome-wide burden analysis for rare pLOF variants increasing the risk of life-threatening COVID-19 under a co-dominant modelControls(n = 1373)NPC2DLEC1NEK5CCNI2C22orf29DLGAP4

Genes (82): ABCA6 AGR3 AHCYL1 ALG9 ATP2A1 BCCIP BRSK1 CCNI2 CD58 CNBP CPS1 CREBBP CSN1S1 CTSV CUBN DACH1 DNAAF5 EDARADD FAM3D FASTKD2 FCGR2A FGF11 FOXO3 FRMD6 GIT2 GPD1L GTF3C2 HAUS5 HMGB1 HSD17B12 IMMP1L IQSEC1 ITGAL JMY LIMK1 LMBRD2 LSS MAS1L MFAP3 MISO1 MMP8 MUC21 NDUFV2 NPC2 NUTM1 OR10G8 OR1I1 OR51B5 OR5D14 OR6M1 OR8U3 OR9G4 PAK1 PHF20 PHLDA2 PLEKHO1 PNPLA8 PROX1 RNF114 S100P SELE SEMA4B SEPHS2 SERPINF2 SHISA7 SLC39A13 SPATA19 STXBP1 TCP1 TEAD2 TNRC6B TRDMT1 TREH TRPM3 USP7 UTP14A YARS1 ZBTB7C ZFAND2B ZHX2 ZNF256 ZNF677
Column: 13073_2023_1173_MOESM2_ESM.xlsx-Table_S3-Unnamed_1
Caption: We first performed a GW rare variant burden analysis on the 3**2**  Additional file 2: Table S1. Number of genes tested and Genomic inflation factor for each model and variant set. Table S2. Complete results of the genome-wide burden joint analysis, trans-pipeline meta-analysis and trans-ethnic meta-analysis on rare variants. Table S3. Best results of the genome-wide burden analysis on rare variants under a co-dominant and dominant model. Table S4. TLR7 homozygous and hemizygous variants (AF < 0.01). Table S5. Results of the genome-wide burden analysis on common and rare variants under a co-dominant model. Table S6. Results of the genome-wide burden analyses for the candidate genes identified by GWAS under co-dominant model. Table S7. Characteristics of patients and controls in the full sample and according to the inclusion in the Zhang Q. et al., Science 2020 paper. Table S8. Carriers of rare pLOF/bLOF variants in genes involved in type I IFN immunity to influenza virus. Table S9. Branchpoint variants identified by BPHunter and characteristics of the carriers. Table S10. Age and sex stratified analysis for the 15 type I IFN-related loci. Table S11. Enrichment analysis of rare variants, including missense and inframe variants, in genes involved in type I IFN immunity in the full cohort of 3269 cases and 1373 controls. Table S12. pLI and CoNeS distribution of the analyzed genes

Genes (25): APOE CCHCR1 CCR9 CRHR1 CXCR6 DOCK2 DPP9 ELF5 FBRSL1 FOXP4 FYCO1 IFNAR2 LZTFL1 MUC5B NR1H2 OAS1 OAS2 OAS3 SFTPD SLC22A31 SLC6A20 TAC4 THBS3 TYK2 XCR1
Column: 13073_2023_1173_MOESM2_ESM.xlsx-Table_S6-Unnamed_1

Genes (11): IFNAR1 IFNAR2 IRF7 IRF9 STAT2 TBK1 TICAM1 TLR3 TLR7 TYK2 UNC93B1
Column: 13073_2023_1173_MOESM2_ESM.xlsx-Table_S8-Unnamed_10

Genes (5): IRF9 STAT2 TBK1 TRAF3 TYK2
Column: 13073_2023_1173_MOESM2_ESM.xlsx-Table_S9-Unnamed_5

Paper: PMC10074346
